Paper: PMC12703099
Source: Rummagene, which extracts columns of genes from supplementary tables. Genes are given as human symbols even where the study used another organism, and not in the table's order.

Column: dddt-19-10847.nxml-Table_3-Gene_Name; dddt-19-10847.nxml-Table_4-Gene_Name
Genes (9): HSP90AA1, MMP9, HIF1A, HSP90AB1, PPARG, TNF, ESR1, NFKB1, EGFR
